Paper: PMC6383210
Gene lists read by software from the paper's tables and supplementary files (Rummagene). Names were converted to human gene symbols, whatever the organism studied; row order is not kept.

Column: v1.xml-Table_1-Unnamed_0
Genes (6): PRDX1 PRDX3 PRDX2 PRDX4 PRDX6 PRDX5
